Paper: PMC7678849 (part 5 of 8)
Source: Rummagene, which extracts columns of genes from supplementary tables. Genes are given as human symbols even where the study used another organism, and not in the table's order.

Column: 41467_2020_19579_MOESM16_ESM.xlsx-Sheet1-Unnamed_5
Caption: results were obtained for the OCTF-targeting genes in MCF-7 and ADR cells (Supplementary Fig. **13**)  Supplementary Dataset 13
Genes (1484): HDAC5, NPEPPS, FAM220A, FLNC, EXOC8, ENTR1, HS3ST6, OR1Q1, DCAF10, ZFP90, TLE6, CCDC77, TNKS, MGRN1, SRL, PCBP2, DNAJA3, B3GALT6, WBP2, ECI2, CACFD1, MYORG, TOP6BL, FHIT, EXOG, UBC, NAA50, TBPL1, FBXO11, ZNF25, OVCA2, HEXA, IGF2BP3, PRIM1, NFIC, IFT20, SLC41A2, AHCTF1, PDE4A, KMT2B, XRN2, BAGE, CNNM3, RECQL4, LAMTOR3, RBM17, BRMS1, KAT6A, POLD1, TCEA2, GTF3A, EXO1, SYNPO, ATP6V0D1, PACRG, FAM219A, ODC1, SPECC1, SNRPB, DERL1, USP48, ARHGEF39, ZNF211, MAP2K7, C6orf52, EI24, JDP2, AP2S1, SPOPL, C19orf67, IL17RD, ZNF16, ARHGAP11B, TCF25, STK35, PTBP1, CREBBP, ZNF221, UBXN7, MFSD11, P4HB, BLCAP, CNST, PRDM15, CIC, KPNA2, LSM7, EEF1D, ARRB2, SRI, MAGOHB, THAP1, LRPAP1, AKAP8L, PLD5, SNX5, ARL4C, H2BC21, TSNAXIP1, CAPN7, LIMS1, NRTN, PAPOLA, TMEM129, POLR1B, ACTR8, EXD3, WDR5, CCNL1, ZNF263, ZNF507, RPL12, INSR, EME2, CIRBP, MAX, PHF13, ZDHHC11B, TRABD, SIRT6, CTF1, XAB2, CAMSAP1, NOL7, ADCK5, LHFPL7, HES1, LMTK3, TIMMDC1, FBXO33, TRIM41, TRPC4AP, SAP130, DRC11, NAT9, DGLUCY, RICTOR, FOSL1, JPT1, IRF3, POU3F1, NOM1, WDR31, DPM3, CDT1, ELP2, C11orf24, AKIRIN2, INTS10, GCLC, GPR108, USP10, RAP2B, TMEM161A, NRDC, HCFC2, NELFB, ARID5A, DBN1, ZNF276, TFAP2A, IRF2BPL, SUCLG1, MSL2, CCDC124, FLYWCH1, SLC35B4, VPS13A, EGR2, PPP1CA, CHD4, OSBPL3, TRIB1, DTNBP1, TUBB4B, RYK, DPH2, TTYH3, CDCA5, PAGR1, BANF1, ZNF551, BRMS1L, TMEM70, CCDC90B, NR1D2, USP22, CSRNP2, ZNF32, BAP1, DCUN1D1, TNFRSF12A, PARN, PIM3, ZNF740, SMAP2, NOSIP, RTN2, CANT1, RMND1, POLD4, ZNF180, RPS14, POLA2, MTR, RRAS2, TBL3, PRKCI, TSN, TMEM39A, FAM222A, AIP, STEAP4, RPL32, MLLT1, HHIPL1, PLIN2, SIGIRR, POLG, TMEM33, BANP, C2orf76, TAF5L, CENPU, EPC2, TOR1AIP1, ZNF554, MYBL2, ST3GAL2, DORIP1, C2orf81, MRPL44, ZNF200, MFN2, IQCH, ARL10, DLST, SAP30, UNG, CENPT, SPEN, ZNF414, SLC7A5, YY1AP1, MYLIP, MEAF6, UCK1, ERN1, OPA1, JRK, HAPSTR1, TPGS1, ZNF646, THRAP3, SYCE2, SLC37A3, SRPK1, TRAP1, ATP6V1D, KCTD2, NUTF2, UBE2J2, ZFAT, UBE2R2, REM2, NMT1, ACTR1A, UBXN8, AURKAIP1, KNL1, WRNIP1, COG4, ARV1, CDC42BPA, ANAPC5, ARHGEF10, NPLOC4, HIP1, STOML2, C8orf44-SGK3, TMED9, FBXL6, CTSH, TCP11L2, RAD18, RB1CC1, AKAP1, DNER, MMAA, RPL36, LGMN, KDM7A, HEATR6, FAM193B, EIF1, POMT1, GNAO1, KLHL20, POLR2J3, GPHN, PCK2, DNAJB6, LUC7L, POLR2A, ARL4A, JAG2, ARHGAP39, TP53BP2, GDF5, FBXO31, GABPA, GALK2, SP3, SNAPC3, MTSS2, DNMT3B, PDIA5, CORO1C, PLEKHJ1, CNEP1R1, ZFTRAF1, PUM2, INTS12, CUL3, STMN3, C1orf159, NKIRAS1, EPS15, APBB2, KLHDC10, SPTBN1, FTSJ3, UQCC6, ZNF749, CALCOCO2, AHSA1, ZMAT5, MAP3K12, FBXO45, RPL35, PTPRN2, ZNF724, TBC1D7-LOC100130357, MCM4, RAB1A, RNH1, BLOC1S2, RFX1, KLF4, RBM42, PPP2R5C, PAK2, DNM1, XPO6, STK11IP, VTI1B, METTL3, MAGI1, MED9, FARSA, PIH1D2, GFUS, EGR1, LTO1, PDCL3, ELF2, ZMIZ2, WDR82, RGS12, CBLL1, TOP3B, VPS28, AGO2, BUB1B, PDE12, TRAPPC3, YIF1A, PAFAH1B3, TMEM248, YPEL1, OLFM2, GPD1L, KCTD21, HERPUD1, HP1BP3, RAB40C, UBE2N, SEC24C, CTPS1, TLE2, SNRPB2, TMEM237, SOWAHC, RNF214, RPS19, GID4, TRMT10B, SLC25A19, WNK1, TRMT44, RSU1, RMND5B, MUC4, RNMT, UBIAD1, DCTN6, ZNF570, NDUFV1, UBALD1, FBXL20, KHDRBS3, DNAJA1, ZBTB37, CHCHD6, ATP13A2, SIK2, EMSY, SMUG1, INCENP, ZC3H3, RAB1B, SGTA, IMP4, SF3A3, BZW1, SHARPIN, CCDC126, CKLF-CMTM1, TTC28, HNRNPF, PHB1, CHTF18, ATXN7L2, MPG, NAA60, HAUS8, ALG10, SYMPK, ZNF354C, STAU1, DYNC2I1, ANAPC11, UNK, SLC17A7, RPS3A, SEPTIN9, HACD2, KANSL3, RPS23, IBA57, SHCBP1, MED6, CHCHD5, SCAMP4, RBBP9, ANKH, CMTM3, BIRC6, L3MBTL2, CINP, FOS, GTF2I, HSPG2, LRATD2, WAPL, FANCI, ATP23, EMG1, RANBP9, ZNF2, LMBR1, UBAP2, SPATA2, ZNF395, UNKL, CLUH, HNRNPA1L2, CCDC12, ZNF706, STAU2, PROC, GRB2, C15orf40, GNAS, YY1, FEN1, SEC13, TCFL5, ESR2, IFT81, FOSB, DCP1A, POLR3B, PPP1R12C, TXNDC9, COL1A1, CORO1B, SIGMAR1, IQSEC1, EIF2B1, CD2BP2, ZNF419, CTNNB1, DOCK4, CLPTM1L, CFAP99, RNF145, H2BC26, TMEM170B, STK32C, PPM1A, ING4, PRKD3, TCF12, ZNF354A, MAF1, FJX1, CDYL, ZNF205, GGA1, TRAM1, WDR18, PLEKHH3, TBC1D8, B4GALNT4, DGAT1, CCDC191, SIK3, CHURC1-FNTB, ANKMY2, CBX8, HNRNPUL1, OTUD4, ACTR3B, PIGL, MSRA, NFATC3, ZER1, STK17A, ERVK3-1, DHX40, RALB, MED13L, MOK, CPNE7, GMCL1, NDUFS3, DIAPH1, RABL6, MRPL28, OSR2, B3GAT3, TRNAU1AP, NICN1, FBXO48, ASXL1, MEF2D, KAT8, NFXL1, RAVER1, CYB561A3, RBL2, PRR14, NAB2, MITD1, YBEY, ODR4, PTK2, KIF6, XRCC2, NUDT21, SLC25A3, ABCB1, GPATCH8, SNAP47, TAX1BP3, FNBP1, MANF, HYCC1, MORF4L1, EIF2B4, PWP1, HIVEP1, MED27, SESN2, KDM6B, KLF10, ZNF766, CATSPERD, SLC9A1, TBCCD1, AGAP1, RAD51AP1, NR2F6, ATL3, NAA38, DDRGK1, CSNK1A1, NDUFB6, ZC3H8, CSNK2A1, DDIT3, SLC35E2B, CHCHD4, ZNF354B, PUSL1, MTF1, SEC24D, ZHX3, EIF4EBP1, METTL23, ZNF451, DNAJC12, CCNI, PIGV, SLC30A6, PAFAH1B1, ASAP1, ABL1, MLST8, ZNF692, DIDO1, USP32, MEMO1, STK40, RIPK1, SYNCRIP, MNT, EXOSC4, NFKBIB, RPL29, LOC112694756, H3-3A, FSCN1, SLC27A4, SNRNP70, TFPT, IRX5, ACLY, SPACA9, ATAD2, TCOF1, OAZ1, NANOS2, CDK5RAP2, CFAP418, EIF1B, METTL17, TOMM22, SHLD1, ZBTB14, CARS1, MRPL20, ECH1, HEATR3, SPG21, PLXNA1, ZNF696, CYRIB, TMEM222, TAB3, MTX1, ZSCAN30, ACTL6A, HMGA1, HSPA8, MAP3K3, ACTB, PSMC3, SEPHS1, FAM53C, ANGPT1, FAM111A, MSH3, REXO2, SLC39A6, RDH14, PIERCE1, TOR1A, HERC4, MCRIP1, CBY3, ATP6V1F, RRBP1, KANK1, PANK4, TRIM43, VPS51, TMOD3, FARS2, ACTR3C, APPL2, EPN3, VIRMA, KHSRP, ATP13A1, CPPED1, GTF2E2, HNRNPDL, ATP8B2, RIDA, FXN, PLS1, KCNN1, CDK5, ZNF546, ZBTB4, UTP18, GRSF1, TOGARAM1, PER1, RFC5, H2BC12, CLDND1, HSP90AA1, LTA4H, ENTPD6, LANCL2, HACE1, MRPL39, PDE6D, DAGLA, MAPK1IP1L, TSR1, ESRRA, DMAP1, YIF1B, PLLP, POLR3A, SUSD6, CDC45, SNRPA1, NTAN1, PGS1, WDTC1, TPRG1L, CEP295, POLRMT, NAGK, ZBTB17, RSL1D1, MRPL24, ACSF3, CDKL3, IBTK, BRF2, UXS1, EPS15L1, PHGDH, MTERF4, ZNF316, CD2AP, CREBRF, SMARCAL1, CNOT6, GADD45B, ASH1L, UBR5, PPIL2, NUDT16L1, ANLN, RPIA, GIPC1, UFSP2, CRTC1, CGGBP1, MRPL36, ZNF787, SF3B2, SP1, HEATR5A, VAPA, SAMD1, XPOT, MNAT1, RPL7, ACAD9, CC2D1B, CSDE1, EXOC6B, CMAS, SAMD4B, SDHA, MYO1C, KMT2A, NAA15, HSPBP1, CEP41, CEP89, ANKRD39, ZNF383, POP4, GM2A, SNX12, CYP2R1, DNAJA2, ZCWPW2, SEC16A, CAPNS1, NUDCD1, CYLD, VEZT, TRAF7, PDCD5, TLE4, NSD3, SMIM14, PRKAA1, QTMAN, ING5, COLEC11, GCC2, PEBP1, ABI2, DEPDC5, NAA40, LAMTOR2, MRPS5, ABLIM2, AGAP3, SLC4A2, NAA35, SPAST, RPGRIP1L, AHCYL2, RAF1, GPBP1, PDRG1, ZBTB18, NCAPH2, FITM2, CDCA4, TAOK3, ZSWIM6, DUS2, ZNF576, ZNF862, TBK1, PHF12, KDM4B, ABTB1, ELL, GARNL3, TMEM41A, PSMC3IP, ZCCHC7, MAFK, PCIF1, SURF6, SLX4IP, MELK, GSPT1, ACYP2, PSMD4, NDUFB10, U2AF1L4, FSD1, PTPN13, ZNF165, ZKSCAN2, GOSR2, DUS3L, UBA52, EIF3H, CDC34, CLPTM1, PTDSS2, TMEM120B, MED15, TRNP1, PRRT3, ANGEL1, TMEM141, TMED10, RAD51B, EXOSC7, SCO2, PPM1D, SUGP2, STIP1, CD59, RTF2, MYL6B, MB21D2, FSAF1, ADPGK, GTF2A1, FAF1, ZNF45, SH2D6, VPS25, CCDC18, MGAT1, VPS45, PAPSS1, RNF130, ESYT2, DCLRE1B, EGLN1, ZNF512B, ZNF584, LSM12, ZNF260, ATOSB, GAA, VDAC2, GIGYF2, MED24, NOC2L, ACTR3, GUSB, SH3BP5L, CCDC66, INSIG2, PDE4DIP, FAN1, MTIF2, OTUB1, PAICS, TTLL9, EXOC4, CYTH1, GGPS1, NMNAT1, USP39, PSMD12, ERICH1, UBE2G2, PCMTD1, DDX19A, TMPO, PNN, EHMT1, RNFT2, TMEM11, EZH1, INO80E, APBA3, MRPS23, MAP3K10, VPS37D, ATP6V1C1, PABPC1, ZNF239, NPL, NOP16, CTBP1, GLI1, NUDT8, CEP162, SP4, H2AC7, PPP1R16A, CSE1L, FIZ1, MRPS18C, APIP, WIZ, PELI1, TDRP, PIM1, ZNF770, SUPT4H1, EHD1, ACTN4, AFG1L, DPH1, TRAPPC4, AKT1S1, ZRANB1, PTEN, SLC39A13, ZNF527, CROCC, JARID2, TNIP1, ILF3, ENTREP3, SARNP, KIAA1191, PPP1CC, TRUB2, HDLBP, ACBD5, QRSL1, UBTD2, ZNF628, DYNC1H1, GPR137, JUNB, SELENOW, EIF2S2, AXL, RARS1, FGFR1, WWP1, TPTE, PPP1R7, MRPL23, ZNF664-RFLNA, FOXO3, RSPRY1, BORCS8-MEF2B, PPP6R3, CTXN1, SNX29, PANK2, CD47, PUS1, DUT, CHEK2, GFPT1, WDR43, LRRFIP1, RBL1, MBD6, EMX1, SUMO2, ACSBG2, PTPN1, EIF3B, ILKAP, CAGE1, ERMAP, ZNF286A, OSBPL11, ZNF143, NSFL1C, PSMD11, ZSCAN22, SRSF2, WARS1, PIAS4, TBX6, C7orf25, KAT7, TBC1D17, TRIO, KIF15, USP34, ESPL1, STX1A, USE1, PPP2R3A, RAB35, RAD54L, ZNF217, CBX5, RLF, C18orf21, MTHFSD, KATNB1, ARSB, CWC25, ZNF747, GTF2A2, KDM2B, SAE1, ZFYVE19, HCFC1R1, IRF2BP1, LUC7L3, SLC68A1, RFX3, SMARCA2, ZFHX2, PHF23, PATZ1, FAM120B, SKA2, SYDE1, CDKN2A, TNS2, NCDN, MED11, PDPK1, PRRC2B, WDHD1, KDM2A, NOL12, COQ7, ABCC5, SPRED1, DCP1B, ZFP36, PANK3, STK25, PTGES3L, GOLGA1, ELP6, CNP, ARPP19, FBXW5, PNRC1, C6orf62, PET100, STX10, CAPZB, TMEM74, TAF12, ZNF225, SMG1, MRPL16, PPDPF, ZNF268, MYBL1, PPP2R5B, ECE1, TEAD3, WASF1, ATXN2, MAP2K2, IFTAP, HNRNPL, MCRS1, SRP72, TAF4, TM9SF1, TBC1D16, BBS1, ATXN1L, ABCB8, NTHL1, SNX27, HEXIM2, IDE, SRCIN1, TBC1D31, SMIM19, RCOR1, OSBPL9, CANX, ENO1, UBE4A, CYC1, CRTC2, GSR, ZNF768, JMJD1C, PTMA, DCAF8, ERH, RANBP2, COIL, RCE1, ZNF227, PNPLA6, PABIR1, OSCP1, CASZ1, LMAN2, ACOT11, DPM2, DENND4C, H2BC18, NET1, FOXK1, EML4, LSS, SNX14, ARHGAP44, TMEM131, COX19, SECISBP2, BAD, ZBTB38, RBCK1, PTPN4, ISY1-RAB43, MTHFD1, ZW10, STKLD1, MRPS25, ACKR3, TMEM217, LPXN, FADS3, RFC2, CCDC80, COPG1, RRM2, WRN, YIPF2, PSMB7, PIK3CA, WDR1, TSSC4, ARRDC4, RMC1, ZNF689, ROMO1, TXNRD3, RNF10, SRR, ATXN1, CALCOCO1, BOP1, ANAPC2, AHDC1, CYCS, FLNB, SEMA3D, NUP214, TMUB2, CATSPERG, BOK, H2AC4, ARRDC3, CC2D1A, ADGRL1, SNX8, PSMC4, CCNA2, ACTG1, KNOP1, LMBRD1, TUBG2, TTC7B, PPP3R1, RANBP1, KLF6, RNF34, FAM110A, NISCH, ELOC, CNOT4, MBD5, MECR, TAF2, ZNF837, RPS27A, SIRAL1, TOP3A, NOB1, QSOX2, TMUB1, TEPSIN, PDK2, UBAC1, CBX7, DDA1, DPY19L4, ZNF485, SNRK, NUP35, ZNF581, SPC25, THOC3, IFRD2, KSR1, TLE3, SMG9, TMEM250, FADD, HASPIN, FAM193A, FBXW11, FAM204A, GZF1, PNKD, SKIL, CRK, COPS7B, MBD3, MXI1, NCBP3, DHX30, CDIN1, DNLZ, CCDC142, PTRH1, ATP11C, CBX1, USP21, DDX55, FSTL3, ADIPOR2, MADD, XXYLT1, RPAP1, ZYG11B, DNAJC28, ALG8, NELFCD, PEMT, LSM1, TELO2, SGCA, SMARCA4, BRD10, SREBF2, SSBP2, TRAPPC9, USP31, KCTD10, PRDM4, MEGF6, RAB6A, DCAF17, NSMCE2, ASPHD2, TMEM263, CKAP5, ZNF624, MYG1, KIF5C, PARPBP, SMAD5, CBL, TMEM127, UBE2D1, SLC35F5, XPNPEP3, R3HCC1L, UBE2Q1, BCL2L1, C16orf86, SIRT5, SEC14L1, GSTZ1, IDI1, GPT2, FOXA2, MTX3, PKMYT1, KIF2A, MXD3, KAT2A, UBTF, PHF21B, ZFR, EED, RNF38, C1D, PRDM12, ZFP41, RSRP1, C19orf53, MAN2C1, ANKRD11, CDK10, CYREN, IER5L, NUP133, PRKDC, TGIF2, NOL4L, ZMYM2, TIMM13, DFFB, AP5S1, TK1, TBC1D20, ZBTB7A, SPIDR, ARID3B, NQO2, NRSN2, RPS21, HIKESHI, TBC1D2B, ANKRD40, VPS16, MRGBP, SERTAD3, GDAP1, PLEC, CHMP2A, VAMP3, RRP15, TSEN54, PIGX, DHX8, CCDC93, VRK1, BRD3, EDEM2, DAGLB, GNA12, NDUFA13, DNAJB12, FEM1A, DEK, TWSG1, RNF24, SPATA33, DPP9, STK11, HDGFL2, CIAO3, BRD9, TEAD4, CFL1, TUBB3, BIRC5, RBM24, HM13, ZSCAN5A, SAMD4A, MRPL40, ARHGDIA, TEX22, ATG16L2, NFATC4, SP2, PRKCSH, DNMT1, PSMD2, GAPVD1, HEXIM1, RAD51AP2, EXOSC9, PLEKHA8, WRAP73, ALKBH5, NPM1, PIP4K2B, OGFOD3, EGLN2, SLC35A1, RPL8, WDR4, WASHC4, BTBD2, ERO1B, OXR1, IPO8, HNRNPM, TRIP4, AKT2, RALBP1, IGSF8, LTBP4, MKRN2, TAF6L, SPRED2, PARD6B, CPSF1, FOXG1, UBE2G1, NEDD8-MDP1, E2F6, ZNF133, CHMP7, RACGAP1, ZZZ3, DDX23, RPS10-NUDT3, HLCS, ELOB, YWHAQ, HMGXB3, CRIM1, RAB12, TRAPPC5, UBE2H, POGZ, NEURL2, TSC1, ZNF384, TRMT61A, PSMA6, C1orf35, TMEM209, H2BC11, CCDC86, SMARCD1, DPF2, SPIRE2, SLC35E3, DPF1, XKR9, ZC2HC1C, AKIRIN1, ORMDL3, BMPR1A, TMEM94, GLOD4, ISCU, FAM234B, SPTBN4, SSH1, SNX16, CNOT11

Column: 41467_2020_19579_MOESM16_ESM.xlsx-Sheet1-Unnamed_8
Caption: results were obtained for the OCTF-targeting genes in MCF-7 and ADR cells (Supplementary Fig. **13**)  Supplementary Dataset 13
Genes (32): TFAP4, MAFF, STAT3, KLF5, RUNX2, NFIC, JUND, FOXP1, JUNB, SOX9, NFIA, REL, MAFK, MEF2A, RUNX1, FOXC1, FOSL2, NFKB1, FOSL1, TEAD1, MEF2D, RXRA, CEBPB, NRF1, SP1, JUN, SP3, ELF1, GABPA, KLF4, STAT1, ATF7

Column: 41467_2020_19579_MOESM16_ESM.xlsx-Sheet1-Unnamed_9
Caption: results were obtained for the OCTF-targeting genes in MCF-7 and ADR cells (Supplementary Fig. **13**)  Supplementary Dataset 13
Genes (1282): WDTC1, MPHOSPH8, ZNF133, PRKAA1, RRAS2, ZYG11A, BHLHE40, ALDH5A1, H4C9, CALCOCO1, FSCN1, KLHL21, FRS2, UBA52, SLCO3A1, WDR25, RPL5, CCDC191, NTAN1, SLC1A3, USP3, CDCA4, TFEB, UBE2Q2, POP4, TNPO1, NINJ2, ICOSLG, SUCLG1, BRPF1, FOSB, YWHAZ, KAT2A, FAM222A, CFAP100, COX5A, CDYL, STK38L, CIC, PPP6R3, ZMIZ1, NIP7, ZNF771, C3, PLXDC1, CCN6, ZFR, SLC25A39, SHF, TRIO, AKIRIN2, FBXO31, CYB561, C1orf35, FGF18, ATXN7L2, GID4, ISCU, THUMPD3, CIB2, PHF20, CRYAA, SNAP47, LIG3, PAICS, RBM17, ATP8B3, ITPR1, SH2B3, ZC3H14, SPIRE2, ZNF706, ATP2C1, RPRD2, SNU13, FHIT, TFAP2C, MYG1, BRD3, CDKN1A, TMEM184A, H1-4, PLEKHG6, WSB1, SLC45A1, ZNF668, HAGHL, MTERF1, TMEM74, BCL7C, STOML1, ZNF354C, FANCI, RAB13, KIF27, TPPP, CDH1, CLDN4, ZMPSTE24, RNFT2, GLOD4, ZFP36L2, STAU1, KAZALD1, FANCC, DRD3, BAD, KCTD10, TATDN2, DNAJB12, C5orf34, FOLR1, THEM4, MTHFSD, SHH, NBN, CRTC3, MTBP, OGDH, NFATC4, DOCK6, STEAP4, ST14, TDP2, DENND4B, CCNL1, CHST3, TRNT1, ABR, EFNA3, USP31, CRTC1, FIZ1, NADK, ALG10B, CATSPERQ, GCC2, ARPIN-AP3S2, HECTD4, CC2D1A, EIF4B, MOB3A, AKT1S1, GADD45A, CRK, BMP6, HIP1, PKM, TSC22D2, SERPINB6, IQANK1, JSRP1, YEATS4, ANKRD46, SYNM, SPTBN4, SPAST, NAT9, ISG20L2, EXOC3L4, DPP9, TBC1D31, NUDT21, PRSS36, NNT, PALLD, KRABD3, WBP2, PPM1L, CPAMD8, STC2, YBEY, AZIN1, SIN3A, PUM2, LCN12, RSL1D1, SLC8B1, HCFC2, SECTM1, CIB1, CDC42EP4, RPP25, SKAP2, DCK, RP2, TCF3, ARRB2, ARPC1B, RALBP1, SLC12A7, DNPEP, SEMA4B, SLC35E3, PPL, PGBD1, ZNF692, ARNT, CHSY1, SMAD6, AAAS, ARHGAP18, SUB1, B2M, TDRP, RAB6A, P3H4, AGFG2, EMX1, SF3B4, CTNNBIP1, VPS51, AKAP8L, TSPAN32, TM2D3, MARCHF6, SHLD1, MEF2A, ESRRB, IDI1, STMND1, DDIT4, LINGO1, IL17RC, SH3BP5, PROC, RSPH1, CPNE7, SAP130, NFIC, GPT2, HACL1, SATB1, MED10, POP7, SLC39A13, AEN, ASF1A, KIF7, RBBP6, SLC38A2, CSF3, UBXN8, STK35, LIMS1, EIF1, PRPF40B, CACTIN, THOC3, PRKCE, RBM28, HSPA8, STIP1, KLF13, TRNAU1AP, CREB3L1, SLC48A1, XKR9, FABP6, BEND3, KCNN1, SEMA3C, RNF10, SNAPC3, RBL2, MBD5, CRELD2, SLC39A6, SOX4, FOXS1, METTL3, DOT1L, FOXC1, PEX11A, TEF, EDN2, IQSEC1, TRAPPC9, FOS, SLC38A1, PSAP, PPP1R12C, PTP4A1, ID1, SEC11A, PMVK, ABI2, AHDC1, RAD1, IQGAP1, RNF7, EDEM1, EGLN2, GAPVD1, ADGRV1, PHF19, PTPN4, SRFBP1, WNK1, ATXN7L1, CCPG1, OSBPL3, BTBD8, KLF10, TRMT10B, CYB5R3, AP4E1, GDF15, PAGR1, CCDC85C, PLEC, CELA3B, TFCP2, GLIS2, ELN, UQCRHL, MCL1, MED16, NDUFA13, ARID1B, CIRBP, UPK3A, MESD, DNAJA1, MTX1, MANEA, PRC1, C14orf180, MLST8, PCIF1, HIKESHI, CAMK1, PIK3R1, AHSG, HK1, DECR1, APC2, TRMT44, AHNAK2, PTBP3, ZNF551, DNAJB2, MKNK2, SCCPDH, WRN, GNG7, S100A11, KLF9, OSR2, IPO7, RUSC1, TNRC18, COPS7B, JARID2, EHMT1, GARNL3, RPGRIP1L, SMIM24, ID3, MRPL44, PRR5, MAX, WNT10B, DIP2B, TRIP13, GSN, RASAL1, STRA6, SURF4, KRT78, TTLL8, PPFIBP1, DPH2, SIRAL2, LHFPL4, UPP1, TTC34, COL17A1, TENT5B, LUC7L, PANK4, KLLN, MKRN3, AHSA1, SSH1, PPP6R2, RPS24, WDR5, JAG2, VPS29, TPGS1, SHC1, SKP2, PHLDA1, ARHGEF16, PSMG1, NELFCD, DNAJC2, CRBN, PANK1, CSK, CTF1, NUAK2, PIM3, CFAP99, GLTPD2, ADAMTS16, SRR, SLC6A9, GALNT6, IER5L, GFUS, BTD, MBOAT1, HHIPL1, VPS16, TMEM9B, CCT5, ZNF451, ZBTB38, CLPTM1L, AP3S2, IL3, CAPN7, RAD51AP2, DPH3, MRM1, SF3A3, POLR3B, LFNG, UBE2D2, FLNC, SLC39A1, RPS23, TMSB10, LASP1, SEMA3B, MT1E, SMIM8, MED11, RMC1, CIDEC, CAV1, CHURC1-FNTB, NTHL1, MTHFS, METTL6, BASP1, PTP4A2, H2AC7, SOX8, STK40, HOXC12, TRAF7, UBAC1, FAM167B, KRT18, CDC73, KCTD11, REXO5, MTHFD1L, MDFI, PAPPA, EEFSEC, DUSP5, CAGE1, SEC24D, DST, FBXO22, POLR3E, IFT27, SHC4, MBLAC1, CUX1, ERICH1, ADGRG1, TBC1D2B, CENPO, CWC25, E2F6, TMEM11, B4GALNT3, ST3GAL2, PLCH2, ZNF225, RHBDF1, TMEM263, LPXN, AGAP1, ANKRD11, IRX3, CACNA2D4, TTC28, KCNN3, NFXL1, PTPA, SLC61A1, VIPR2, RIPK1, ITPR2, PSMC4, UBE2I, TNS2, METTL23, ASPSCR1, TENT4A, ATOH8, HIVEP1, COX19, TBX6, JRK, PRKAG2, LRATD2, RNF223, ST3GAL1, RACGAP1, LSP1, LRPAP1, CDIN1, TGIF1, SLC35F5, ONECUT3, ZNF546, CDC34, TMEM94, NMT1, SORBS3, MIDN, FBXL16, ACTN4, CTNS, PDXDC1, ZNF239, TIMP4, EMSY, GSPT1, CYP26B1, GSTZ1, KPNA2, RIN3, EEF1D, MCUR1, SYNPO, NDUFS6, ZNF527, RAB12, PEX12, NR1H3, EXOC8, ZSWIM6, ANKRD9, STKLD1, SNX16, STAU2, CPNE8, HEATR3, TAGLN2, H3C2, SEC16A, ATP6V1C1, MYO10, NR6A1, S100A2, ARL6IP4, DPP8, KAT2B, TTLL3, ZBTB4, METRNL, TTC33, SMYD2, TRIM43, AQP10, ANKRD28, NPTXR, DENND2B, FXN, TSNAXIP1, PPM1B, BUB1B, PRR14, C1orf56, H3C1, GSDMD, ACYP2, ERH, TNS3, VPS13B, ING4, PCMTD1, KATNB1, RFX1, PDF, SLC6A18, IL17REL, RPL7, ABCB1, INTS10, POLR1B, SGK1, COMMD4, IP6K1, PIP4P2, TXNDC9, STK11IP, ZNF32, MEGF6, GNAS, SARAF, PAFAH1B1, SEC61B, ZNF425, RAB5A, S100A16, DVL1, KDM2B, MIER1, MRPL24, C2CD5, VHL, SPECC1, ADGRB2, SPTBN1, AMN1, PANK3, CMBL, VPS45, DPH1, ARHGEF19, DDX60L, DEAF1, RAB21, SP3, TRAPPC3, XRCC2, AKAP1, GTF2I, FA2H, TLE4, ABCA2, TLE2, SOCS3, CCDC90B, BRF2, SLC29A1, TRIM56, HNRNPLL, FADD, RABIF, CHRNE, DAB2, HOXC4, SCAMP4, NAA40, MT2A, TTC7A, RTN4, ITPRIPL2, ZNF570, GOLPH3, LACTBL1, LDLR, DNAJC21, LOXL1, LPIN2, VAPA, EEIG1, FURIN, GHITM, BBS4, C19orf53, APH1A, ARL6IP1, ATPSCKMT, CARMIL1, COX20, CXCL8, LMBR1, H2AC21, HSPB1, CC2D2A, ECM1, SF3A2, C1QC, MNAT1, ADAMTSL4, LRRK1, GKAP1, ASIC1, HNRNPL, NUP35, RNF38, HSD3B7, ZBTB7B, PNPLA6, EEF2K, AGRN, TNFSF9, FGFR1, ATXN1L, TTYH3, BLM, C1RL, ACTRT3, FAM50B, ABCC12, ANKRD33B, SEC14L1, SSUH2, PRKD3, RPL8, GTF3A, DDRGK1, KCNJ18, C17orf67, H3C10, UCK1, CAPN15, MET, SLC35B4, SETD5, ABHD17A, CHD4, WDR70, MECR, ARPC5, LRRC8D, EGFL6, PEX11G, ESR2, DGKA, UBE2H, VPS4A, UBAP2L, PRP4K, DDA1, UXS1, RALB, DNAJB6, TMEM131, SLC29A3, NCDN, PARP10, LRP1, EXOC4, ZNF778, ELL, TEFM, PARN, AP3B2, PCNP, TRNP1, GBA1, VEGFC, FNBP1, ACTR8, RSU1, B3GNT7, ACOT11, LARP4, ENTPD2, IER2, RAD18, SPATA33, TOGARAM1, NUP155, MYLK, GTF2E2, OSGIN2, RHOF, AP5S1, AP2S1, C19orf67, TFPT, DLGAP1, CDA, ZFP90, POU6F1, GOLIM4, WNT7B, TMEM267, UFSP2, FIGLA, PRTG, PKP1, GGA1, S100A6, TBX3, MOK, STK32C, EFNA1, PIK3C2B, SPHK1, PAIP1, LRRC28, CHTF18, NR3C1, ZNF584, ELOC, FOXN2, ZNF622, MRGBP, SFN, LMTK3, SPMIP3, GOLGA6D, MITD1, ANPEP, REPIN1, ZNF221, CCN1, TMPO, IFT81, SP4, CALML6, KMT2A, ZCCHC7, ELOB, MAP2K3, PWP1, POLA2, CYTH1, FAM110A, NOTO, RBM12, BAHCC1, NSUN2, ARHGAP39, KDM6B, DNAJC22, DENND3, CROCC, ECE1, NUB1, SGTA, SERPINB1, NQO2, PIGQ, FEM1A, PHF13, CCDC86, ZBTB7A, ADAMTS13, LRRFIP2, ANKH, FOXG1, KLF16, ZNF2, RPL32, GLRX2, BCL2L1, CDPF1, U2AF1L4, ITGA11, HPS6, DBN1, ZNF184, OAZ2, PDE10A, UBTD2, KRAS, PIGV, CLIC4, EPHA2, CHRNA5, TSPAN1, SLC41A3, ST20-MTHFS, PTMA, IRAK2, CAMSAP1, CBX4, STX1A, MAN2C1, ATR, ADTRP, RRP8, CCNT1, LMNA, SSTR5, ATF1, ALDH3A1, RXRA, HDAC7, PPP4R3A, KCNMA1, FEN1, NSMCE2, PSMC1, PDS5B, GZF1, LMF2, TM4SF4, SLC26A11, REL, SEC13, LIFR, ABCC5, HDLBP, ASPHD2, RNF112, PHB1, OXCT1, SPAG1, JUNB, CDCA5, KRT80, PDP2, H2AC6, CNOT4, ATP6V1F, TRERF1, NRSN2, THAP1, TRABD2B, NPRL3, MUC16, ENTPD6, PIP5K1C, RANBP9, SLX4IP, UBE2R2, TNFRSF14, FLNB, TNFRSF8, ZNF768, MEX3D, ALOXE3, ZBTB35, REXO2, PSMD4, SENP1, TMEM237, PTDSS2, C8orf44-SGK3, AQP2, PNN, UTP18, PRKDC, SFXN3, PRR13, OTUD7B, ADAMTS7, POLR2A, TMEM41A, SNRK, PABPC1, SLC7A5, EGFLAM, DTWD1, FZD1, TMEM116, GCNT3, RIPK4, STMN3, NCR2, RICTOR, SMAD2, KIF22, ITPKA, DNMT3A, PDCL3, NPY4R2, EXOSC7, ZSCAN9, PRMT2IP, ICE1, TBC1D16, GCLC, STK17A, CDK10, ILKAP, TAX1BP3, NUP210, JADE2, ATP8B2, FRMD5, RAB40C, IDH2, KCTD21, SYN2, EPN3, ELOVL6, ISLR2, ZNF628, PTPRK, GABPB2, SRSF7, SULT2B1, BTBD2, UNG, SCARB1, SLC12A9, SEMA7A, SP1, SLC35B2, HCN2, ARL5C, RNF145, ZSCAN2, GDAP1, SNX9, SMARCAL1, CIAO3, ARV1, CCDC33, WASHC4, TMEM33, TMEM120B, TNFSF12-TNFSF13, GNA15, F2R, FTSJ3, MYL10, DRC11, ACTR3, ARHGEF10L, PROB1, CHEK2, PTGER4, IBA57, MSL2, NCOR2, TMOD3, HACE1, GPHN, NFATC2IP, MTDH, ARID3B, BANP, ZMAT5, BTBD1, DERL1, SEPTIN9, ARL8B, C1QTNF3, LSM3, NKD2, SLC28A1, FSD1, ABLIM2, DCP1A, KDM2A, H4C5, ASAP1, ARHGEF10, NUTF2, PSRC1, ACAP2, COL15A1, ARHGAP8, POLG, WIZ, HMGB2, IL17RD, USP10, VPS33B, CIMAP1B, GATA2, EFHB, HSPB8, KANSL3, PCYOX1, EGR1, IFTAP, MEX3B, RPL37, TSPAN15, ADO, WNK2, TARS2, NFATC3, TNFRSF21, CD276, ANKRD33, FAM174C, VXN, ZNF276, TLNRD1, HDAC11, TMTC1, HNRNPA0, ECH1, PON2, TBC1D5, ISL2, DNMT1, PLS1, CELSR1, NFE2, PPIC, PTPRJ, BZW1, FCGR3A, AURKB, ASXL1, TSEN2, FDFT1, CES3, NADK2, PXDC1, SOS1, HASPIN, HMGN4, KIF5C, GHRHR, IZUMO4, RAB1B, PKIG, NR4A1, TRIM2, SAP30BP, CATSPERG, CERS5, B3GALT6, MKRN2, SNX33, TAS1R3, IRF3, DIDO1, KLF4, ACOT9, EHD1, VEGFA, FOXQ1, DCST1, CERK, HCN3, NANOS2, TOP6BL, ZBTB17, ZC3H8, DSP, PPM1A, PKNOX1, ISG20, SYMPK, LMAN1L, NPR3, PRKCSH, PRDM4, CFAP126, POMT1, MATN1, POLM, BARX2, MESP1, CEP162, CRTC2, OVCA2, MCM4, GPSM1, SIK3, PLIN4, ACSBG2, PDGFB, RAB35, SEMA3D, CACNA1H, CENPU, C2orf76, SHISAL1, IREB2, MUC4, C20orf203, TCP11L2, INSIG1, ZNF664-RFLNA, KANK1, RNF19A, H1-2, PPDPF, RPS21, PHF12, OAZ1, GNAO1, MAFB, KHDRBS3, FRA10AC1, KLF6, CHCHD6, MED6, HAAO, AMACR, ASPG, ATXN1, NRTN, ZFHX2, SRL, TLE3, DPF1, UACA, PHF21B, AIP, INSIG2, MTERF4, DYNC1H1, RAF1, VPS28, TMEM38B, TMED10, PTPRF, PRPF3, RNF224, RPUSD3, RCOR3, TMEM14C, EIF2S2, ARHGAP45, PPP2R5B, ZSCAN22, SLC50A1, BOP1, ALDH9A1, BAP1, RETREG1, PPCDC, ATP6V1D, GDF5, TJP3, ZNF592, MTMR12, PDZD2, RNF135, FAH, RCCD1, IMP4, VGLL4, KMT2B, SERINC5, NEDD8-MDP1, CBX2, SOWAHD, AGO2, TCEA2, CPSF6, MISO1, HNRNPDL, PABIR1, L3MBTL2, JAGN1, TUBA1C, DHRS7C, FLII, SSR1, SUGP2, TARS1, PACSIN2, AHRR, ARL10, DNAJC6, CTBP1, ACSBG1, CNST, ATF3, H4C1, CDR2L, RNF40, BRD10, H4C2, AGAP3, STK11, RARG, ZNF45, TBC1D30, SAMD1, DET1, CLK3, RBSN, ZNF485, MICALL2, PXN, LYSMD4, SLC9A3, GADD45B, FSTL4, FBLN2, NELL2, MUC1, ILF2, VTI1B, ZW10
